Gene lists read by software from the paper's tables and supplementary files (Rummagene). Names were converted to human gene symbols, whatever the organism studied; row order is not kept.

Genes (45): KAT6B, INO80, SRCAP, PPP1CB, EP400, SETD1B, NCOA1, PPP1CC, RUVBL1, MED23, PPP1CA, SETD2, RPS6KA3, KMT2E, NSD1, AURKA, KMT2C, KAT6A, KAT2B, SMYD3, KAT7, SETD1A, KAT2A, ASH1L, SMYD2, KAT5, SMARCA2, PIM1, AURKB, SMARCA4, SMARCA1, SRF, SMARCAD1, KMT2A, ELP3, RPS6KA5, CHD2, RPS6KA4, NCOA3, KMT2B, SMARCA5, CHD1, EP300, NCOA2, KAT8
Column: mmc5.xlsx-Sheet1-Target_gene
Caption: inhibit accumulation of Egr1 and Fos pre-mRNA or mRNA following TPA stimulation (Figure 6A; **Table S4**)  Table S4. siRNA Screening Results Summary, Related to Figures 6 and S6The siRNA oligonucleotide pools and individual oligonucleotides used are shown. Pass denotes those which reduce TPA-induced level of Fos or Egr1 RNA or pre-RNA by at least 20% at p < 0.05 (Student’s t test). Data are shown in Figure S14

Paper: PMC5364370
